Paper: PMC5882322
Source: Rummagene, which extracts columns of genes from supplementary tables. Genes are given as human symbols even where the study used another organism, and not in the table's order.

Column: oncotarget-09-16124-s002.xls-Supplementary_Table_3-Unnamed_3
Caption: DNMT3A were mutated in 14.3% (14/98), 11.2% (11/98) and 7.1% (7/98) of the cases (**Supplementary Table 3**)
Genes (25): CARD11, CCR4, CD36, CSF2RB, DNMT3A, FAS, GLI3, IDH2, JAK1, LPL, MAP3K5, NLRP2, PAK5, PDCD1, PIK3C2B, PLCG1, PTEN, RASA1, RB1, RHOA, STAT1, STAT3, TET2, TNFRSF21, TP53
